Paper: PMC2712480 (part 2 of 2)
Source: Rummagene, which extracts columns of genes from supplementary tables. Genes are given as human symbols even where the study used another organism, and not in the table's order.

Column: 1755-8794-2-34-S3.xls-Differentially_expressed_probes-Gene_Symbol
Genes (2013): MID1IP1, GIMAP2, LGALS3BP, PABPC1, TLE1, BUD13, PDCD2, PDK1, PABIR2, PPFIA2, PRMT3, NAA10, NUP205, TES, DSTN, EPB41L4A, SH3BGRL3, PDE4B, SYDE2, ZNF555, PIR, PEX13, CCR1, PPP2R1B, SFT2D3, PDHA1, CEP120, DENND11, RTL8C, EOLA1, BCL10, RPS16, COPB2, XRCC5, FEN1, CFAP46, MPHOSPH6, MMP1, PRKCSH, CKMT1A, TRPS1, ARMCX3, DLG5, SUCLA2, APH1B, ZNF267, AKIRIN2, CD36, CACFD1, CORO1C, KNTC1, ITGAV, POLR2G, EI24, ZMAT1, C1orf53, PELI1, DNAI4, RBX1, CHRM3, BRINP3, F2R, PSMB2, PHF19, CLN3, TENT5C, TXNDC17, CABLES1, KLF6, NCBP3, DDX51, TNFRSF19, TRPC1, HP1BP3, ORC1, ADAMTS20, HOXD11, ZNF273, RPL23, LRRC8B, PTP4A1, SLC2A12, NHSL1, DBP, E2F8, MYC, CCNL1, HOXC13, MUSK, IFIT5, RBFOX2, CTSK, NETO2, TTC17, ETFDH, MIPOL1, RARB, NOP53, CDCA2, POLR3H, FAM50A, CCNB1, PPARD, ROGDI, DTL, GSN, SGCE, FAM89A, UBAP2L, EIF2A, HPRT1, RSL24D1, TMEM35A, USE1, PRDX1, EXD2, PCNA, MMAA, RPL37, SERPINA3, CEBPD, CEP57L1, HSPA14, TIAM1, TSC22D1, EPS15L1, LRRFIP1, MCOLN2, CFAP68, TNS3, UBE2G1, EIF4A1, RBM41, MXD4, CD320, ZNF285, VPS28, BACE1, ANXA7, RALGPS2, PHTF1, RRM2, ABRAXAS1, TSC22D3, CD83, MTUS1, SACS, ZBTB41, PRKCI, SERPINF1, PRPF8, FMR1, BCL2L13, FAM149B1, CDCA7, RPL39L, ALYREF, GEM, KIF20A, MAP7, SRSF7, INA, PRSS16, TBC1D24, GPR137B, PBXIP1, CDC25A, ALPG, YY2, SPC24, LCA5, CTBS, HOXB2, RPS18, ARHGAP29, DIAPH2, CYBRD1, NEGR1, NFS1, GRK3, UBR7, LYRM4, ATP6V1A, TFAM, CACYBP, FOSL1, SNRPA, ECHS1, TMEM267, HDAC4, TNRC6C, SLC27A2, ZBTB44, MKNK2, VANGL1, SALL1, NDUFC2, ANO3, IL10RB, CSRP2, EIF2B3, GAST, OTUD1, OLFM3, INSIG1, GGCX, RAD51AP1, CANX, IGF2R, ENOSF1, ENDOG, CCDC28B, PALLD, ADGRL3, GXYLT1, ZNF281, GP1BA, RNASET2, WIPF1, ATP6V1D, DNAJC9, HIVEP3, LRRN3, ING3, SMIM7, CRIM1, PECAM1, LCT, ZNF585A, TBC1D22A, NUP210L, MYLIP, HMGN5, MT1H, SLC6A8, ZNF226, C1orf115, MAP1LC3A, RPL13, EVA1B, MCM5, GALNT2, TLE3, CHMP2B, CENPW, TRAM1, HEBP1, SGK1, NPM1, PCNX2, MORN4, TIMM9, HLCS, ECT2, SSH1, CDS1, AOPEP, CHST11, IQCH, UBXN8, GGA2, IFI30, TBCD, UQCRQ, SCFD2, C14orf132, SYNCRIP, NDUFA12, LSS, MANEA, SHCBP1, NDUFS3, CETN2, GPAA1, CTSV, NFE2L2, SH3BP5, ZNF655, PACRGL, TRIM68, ALDOC, ACAT2, SLIT2, SLC29A3, DSCC1, GLCCI1, RECK, TLE4, CHID1, AFTPH, PIGM, FH, EDEM2, IER5, RAB6B, MCOLN3, NLRP1, ZNF33B, APOE, ANP32E, DNAL1, PLK4, ZNF557, STAU2, CHRNA3, IFIH1, ATAD2, TM4SF18, PEX3, SLC22A15, TIA1, TSPAN12, CALM3, RAD51B, PEX10, CD74, HASPIN, NDUFS6, PWWP2B, TPM4, MTCH2, EXOSC9, FGF18, FKBP7, HMGA2, PRKDC, EIF2S3, LPCAT3, CDON, SGCB, ATOSA, SINHCAF, SIAE, SESN1, KISS1R, GPD2, TAGLN, SUPV3L1, BUD23, SMC4, HLA-E, S100A4, SNX16, IFI44L, CDH2, ANXA6, HNRNPL, ELOVL4, CIAO1, FZD3, RPUSD3, TMEM50A, HEMK2, PTX3, GPR160, CYP39A1, TMX3, SNRNP27, IMMT, RAP2B, AGBL2, DLG1, SP1, ROBO2, H2AJ, RPA1, IL17D, MCC, MAEA, FBXL5, TOP2A, LEPROT, YRDC, PPP4C, EMP1, TLK2, PKIB, MICA, COL21A1, RPL15, SOD1, TMEM237, JAM2, NMT1, C6orf62, SLC1A1, E2F1, NELFA, DEPDC4, CPT1A, STAT3, PHF20L1, RFC5, SIRT5, PCLAF, RNMT, LDOC1, SLC16A6, NSDHL, TRIB3, POLD4, HCFC2, UBL4A, SRPX, RPLP1, RAD54L, STX7, FCGR2C, TBC1D1, HERC5, MID1, CASP10, MTURN, GABPB2, IL11RA, ANXA4, TFDP2, DYNLL1, NCAPD3, GTF3C3, TRAM1L1, GSTP1, FYN, LTO1, DGAT2, G6PD, MT1X, CNNM1, BOLA3, H2AX, GPR37, HDAC8, CTNNAL1, FDCSP, PDIK1L, CCDC50, PTGFRN, ZNF613, NKX3-1, SLC25A53, JAG1, CCT7, SLC9A9, PCSK5, TBC1D4, PDGFRL, RAB3IP, TCP1, LRRC49, HNRNPD, CPQ, GMNN, GLRX, SGSM3, ACTR3, BCAP31, CLGN, THOC3, ATP2B4, FBP2, SPX, MYBL2, TSPAN7, TM7SF3, COBLL1, DNAJB4, C1S, SLC27A6, PSMB3, IL20RB, KANK1, HDDC3, HSD17B14, SEMA6D, RFX2, RAB28, CKLF, PTEN, TDRD3, FIGNL1, HELLS, ACTG2, CITED1, ASXL3, SLC44A2, THOC2, TSPAN13, ZC2HC1A, PDGFD, NRG1, TYRP1, SKP2, ACSS2, ATP5MC2, ZBTB49, EFNA5, RFC4, SLC2A3, PAFAH2, MSRB1, NEK11, FIRRM, PSMC3, ACKR3, PKP2, PTPA, GPALPP1, STUB1, CDO1, GABRA5, NDFIP2, ANAPC7, YWHAE, MRPL35, CCT6B, CTR9, TPP1, FBN2, PPP4R3B, PSMA1, MCM6, IFT70A, ZPLD1, C6orf89, TBC1D5, PCYT2, PTPRR, CLTB, RHOB, FRAS1, RC3H2, TMED5, ADAMTS10, PNMA2, PLAA, HOXA7, GBP1, NDUFV1, XK, ITPR2, MED13, ALS2, RBL2, AIFM1, CYP4V2, SLC7A5, STXBP4, CXXC4, USP4, SLC27A3, LZTFL1, PNISR, SMARCAL1, ROR1, NES, ELL, PHF20, CLCC1, WDR4, IAPP, CGGBP1, JUND, PIK3R1, NFATC1, HPS5, KHNYN, UVSSA, ELOVL6, CAPN3, DHFR2, SPP1, LONP2, PDS5A, CLPX, NRIP1, MAL2, TMEM106B, SLC2A13, RINT1, HMCES, PTGER4, NDUFA2, SSBP4, L3MBTL3, NUP93, HTATSF1, KCNJ2, TRIM7, CLDN23, HSD17B10, ATF3, SLC25A13, HARS1, MGAT4C, ERBB3, KIF2C, DRAM2, PSMB9, MAPKAP1, GUCY1B1, JAGN1, NEK2, ITGB5, MPP2, EPSTI1, XPNPEP1, NEXN, LNX1, MED28, PI4K2B, MTF2, PDSS1, OSBPL10, GFM1, PPFIA3, PFKP, POLR1D, VEGFA, MREG, RNF150, RARA, UQCR10, WASHC3, TRAPPC10, LGR5, SMCHD1, BCLAF1, TJP2, CD226, PLOD1, IL15, CALCOCO2, GALNT14, BNIP3, COLGALT2, DZANK1, NF2, ROBO3, FUNDC2, CEP55, NUPR1, EPB41L2, MPP1, SUN1, KLF13, PLAGL1, JUN, FHL1, IDH3G, H2BC5, ACOT8, FOXM1, C1QBP, SGCG, FLRT2, AKTIP, POLE2, TBC1D14, COA1, PLPP6, MKLN1, E2F5, DHCR24, SP2, TAF4B, NAPEPLD, EIF1, SLC26A7, BCCIP, SNRNP25, ADAM15, URI1, SLC25A11, MXD1, DOCK5, DCAF5, FOSB, SLC20A2, TNIP2, TMEM17, DDR1, VPS13C, TK2, UHRF1, SLC16A9, RCOR3, ASCC3, RNF128, TFDP1, LTAP1, CITED2, EMC1, MDGA2, TMEM260, CLPB, ETFA, CENPN, QSOX1, MUC3B, TMEM171, ZDHHC23, COX7B, PDLIM7, FBXL4, DAP3, H3C10, PDHX, KLHDC4, PSMD1, PPP2R2A, BPGM, EHBP1L1, ZNF287, HEXIM1, MAPK12, PDHB, AKAP12, EEIG2, SIX1, PFKFB4, PDGFC, DHRS7, POLR3E, RPS27, WBP11, COL4A1, GSTM4, S100A2, COL6A1, RLIG1, RPL32, PSMD2, SIGIRR, PFN1, RPL22, METTL4, FDPS, SSRP1, FUCA1, SETD6, SOD2, ADAM21, C2orf15, EIF5A, OXCT1, WSB2, FGFR3, CDK14, SEC14L1, EIF2AK4, XBP1, NAP1L3, NFKBIZ, CSTA, PCBD2, RNFT2, FAM107B, GARNL3, SLC44A1, SCN2B, BMP7, POSTN, NCOA7, DDX19A, ZWINT, SFXN3, GDF15, HOXA2, PSMA4, H3-3B, YBX1, ZNRF3, ITGB1BP1, MDFIC, FJX1, LLPH, USP40, TMEM168, ZNF322, LIPG, RNF138, CREM, RGMB, CALD1, SLC60A1, CPAP, UBE2D2, FAM107A, FOXA1, HMCN1, NAP1L5, HIRIP3, LUM, ORC6, ATP8A1, GALNT13, PDE4A, RECQL4, C5AR1, LMNA, C6orf118, DCAF16, CDK5RAP1, BICD1, NFYA, DCLK1, ING1, IGFBP3, EXT2, ABCC4, C1D, CHMP4C, H2BC21, PSD3, COQ3, ANKRD17, GSS, PRKD1, AHI1, FASN, B2M, ANTXR2, SQLE, PITRM1, COL13A1, ACTN1, HGF, DKK2, PSMD13, FANCI, SEMA3E, E2F7, MELK, INTS6L, GOLGA1, FOS, FAHD2A, PDGFRA, BEND4, CENPK, ARAP2, SPC25, PPP3CA, BOD1L1, MSN, CKAP2L, CAV1, RACGAP1, ACAD8, H2AC25, SMOX, SWT1, SSR4, ASAH1, H1-10, SNCA, FAM162A, ODAM, EGFR, KDSR, RBM15B, LARS1, AS3MT, SOX8, TPP2, MRPL39, SAMD14, FADS3, SNRPA1, IFT88, LRRC40, TIMP2, TAF5L, CD99, SARM1, IDS, LDB1, KCTD15, ANLN, ADGRG6, CRACD, PSMA2, CDKN2B, KIF4A, EXOSC6, VPS45, ATP6AP1, TNS1, NOP14, PMAIP1, ARL10, PIGL, P4HA2, BCL11A, SEC11C, TDO2, NUSAP1, GPATCH11, PSMD11, COTL1, CCDC47, PGM1, TMTC2, TCEA1, CYB5B, PSMC6, PMS1, CSTF3, POLD3, ATG3, CRACR2B, CAMKMT, DTD2, PLA2G4A, ZNF25, PLK2, TRPV4, GSDME, KLF11, ESYT2, SMARCA4, STAT4, EFR3B, HAS3, PROSER2, MAP9, SPCS2, GEMIN8, PTPN21, ME1, KCNMB4, LUC7L2, PHC2, RGS2, CRISPLD1, FBXL17, VAMP7, WLS, PAM, NUB1, RIOX2, DSN1, KMT2A, VRK1, EN1, RSL1D1, ARPC3, ODAD4, PLSCR1, SRGAP2, HMGCR, MRPL4, EIF2B1, MRPS22, CENPU, ANK2, PHLDB2, CADPS2, SLC22A23, PDCD6IP, PPP1R9A, PEBP1, SIRT2, H1-0, ATG5, PRNP, LOXL1, GALE, TBC1D12, OSTF1, GRPEL1, SUMF1, UNC119, FKTN, HS6ST3, BTF3L4, ADAP1, FAM13B, RRP1B, RICTOR, LRRFIP2, ALDH1A1, MOSMO, IQCK, EEA1, VCAN, BCKDHB, PGM2, EIF4B, ANKRD13A, FOLH1, SNRNP48, ARMC10, RANBP1, DDX24, TOMM40, KLHL14, HTRA1, SHISA2, ZNF92, MMP10, GM2A, ZBED8L, PTPDC1, FNDC5, SLC10A4, MICOS10, DLD, TYMS, ASPH, ALDOA, NPFFR2, VOPP1, PBK, ZNF804A, CFLAR, SLC37A4, PLPPR4, RHBDD1, ALAS1, UTP25, PLSCR4, GKAP1, EOLA2, ATN1, RPL13A, PPIG, BPNT2, HAPLN1, PCSK6, HSD17B7, HOXD10, CARF, NPAS2, TSR1, GLA, SYNE3, DCAF10, CCNA2, COX7A2L, COMMD4, RNF4, PEG10, MTAP, EIF2S2, ZCCHC4, CCNB1IP1, CNOT4, GCDH, FYCO1, PDE11A, ESPL1, ABCB10, LRFN5, CDKN2C, CYB5R3, ZNF107, HIVEP2, DNAAF4, BMP5, IDE, MEX3C, SLC30A1, PDE4D, RTN2, RBM8A, MT1G, HTATIP2, ERRFI1, SORCS2, CHRNA5, RAD50, CASP6, DEPTOR, RRBP1, DNMT1, SPAG5, DLG3, ISYNA1, OLFML3, PCGF2, DKC1, LMO2, ZNF423, EML4, SRSF11, PLXNA3, ANKRD23, STX18, TXNDC16, WDR76, PITX2, VAMP8, GINS2, GPR157, AGA, METTL21A, UBIAD1, ZDHHC21, ANKRD6, COPE, CLDN11, ADGRL2, B4GALT6, ZNF347, COX6B1, WDR5B, COL6A3, NR2F6, HSP90AA1, ZNF146, KLRG1, PPP2R5C, CCHCR1, PLP2, NGRN, CFHR2, ENSA, BAIAP2L1, TTN, RNASEH1, IFTAP, CPEB1, LRIG3, CAMK2D, TOMM20, AUTS2, NDUFS7, DIDO1, VPS33B, TPI1, SQOR, RPS19, SLC39A8, LGR4, TIMELESS, PDLIM1, HPS3, SCML1, S100A10, ARHGAP24, CFL1, ELP3, DLGAP5, QRSL1, MCF2, ZNF449, LBR, SEMA3C, GDPD1, STX5, P2RX4, DPH5, PRRX1, WDSUB1, NOVA1, BUB1, RPL4, SLF1, HBEGF, LGTN, BTG1, HS6ST1, MED6, TMEM140, NFKBIA, CCDC80, ARHGAP5, CCND2, PPM1H, RTN1, IRAK1, ENY2, LIPJ, DDX17, BAMBI, TK1, DBI, TSLP, ATP5MC3, TMEM222, MRAP2, CDH10, RBCK1, PATJ, DCAF11, ZHX1, MIS18A, EPHA2, MRFAP1, EPHA3, CTPS1, NDUFB6, ABCA5, GUCY1A1, LSM14A, ARF3, CHDH, BRCC3, LOXL2, CREG1, ILF3, PANK2, TPM1, FLNA, ANTXR1, LY6E, TULP4, PPA2, UBE2U, ARHGEF6, TIGAR, ZNF239, KPNA1, POLR1G, CXorf38, COL1A2, TPBG, KIAA0232, ATOX1, CCNE2, SCARB1, PCDHA9, MYL6, FYRD1, LATS2, CTSB, IL13RA2, AP4B1, TMEM68, RACK1, MRPL52, GDI1, ARID2, TUBB, LIPF, SPMIP4, BCLAF3, TMTC4, PARP6, MYCL, PLPP3, TDRKH, ZDHHC2, VPS13A, INAVA, FERMT1, GBE1, IL33, ALDH9A1, CCNF, CORIN, ADPRM, ZNF277, NBEAL1, ITPR1, CD99L2, CCDC181, ISL1, PRMT6, BEND6, ACLY, DDX10, HSD17B4, AGK, ADO, NDUFAF5, PRDX4, ZMYND12, KDELR3, PTRH2, GPN3, ASPHD2, MYCBP, CRABP1, GTPBP4, GPR19, LARS2, RTL10, PRPH, PARP3, FAM53A, SPATA7, HERPUD2, THRB, ZFP64, GPI, FERMT2, DOK4, ERO1A, MLH3, NTAN1, HNRNPR, QDPR, KERA, PSMB6, LDAF1, GLUL, DONSON, NDUFS1, SKA1, ZNF365, SLC7A1, TNFAIP8, ATP6V0D1, PLEKHG1, CERS2, CAB39L, CBX7, FTL, HS6ST2, ACVR2A, PRKCA, ANKRD11, VBP1, SLC75A1, GALNT4, SMC1A, SAP30, DPYSL4, ATF5, MBNL1, KLF15, DLAT, SHOX2, CFAP300, FSTL5, ACAP3, TMT1B, DNM1L, LIFR, PPM1K, AP4E1, RCAN1, BUB1B, S1PR5, XRCC6, SLIRP, WDHD1, BIRC5, PAX9, SLC25A51, ANXA3, NDUFA9, BACE2, PCGF5, HAT1, RGMA, IDI1, MYEF2, CTSH, MED31, MCM2, UBE3B, RPL28, RAD54B, ITGA6, LRRCC1, TMEM116, NSD2, KIZ, MEOX2, SERPINI1, FGFR1, NSF, MOXD1, ANXA1, MMP3, PXYLP1, RHBDD3, RPL12, TIMM17A, SHTN1, ACO2, FAM241A, SRP14, FAM110C, BST2, SLBP, MCUR1, CALML4, PDE5A, TOPBP1, SLC25A35, SYNJ1, CYLD, ALKBH6, ADCY1, TUBB2A, MYOC, TMCC1, FAM135A, BCL3, TGFBR2, POMP, STARD13, CNFN, COPS8, EVC, WWTR1, USP32, RADX, ANKRD22, TXNRD1, FKBP1A, CHEK1, TMPRSS15, GSTA4, MLST8, RNH1, KIAA0319L, ACTN3, PPP1R36, IKBKG, SDHC, CNIH4, PPARG, EHD1, EXOC5, GRB10, C1orf21, DIAPH3, DMRT3, VCP, ZNF260, TGFA, RGS16, MTFR2, CAPZB, DMAC2L, MYBL1, ZNF74, CS, LIMD1, ZNF691, LIPT1, CNRIP1, CSE1L, MRFAP1L1, LDLR, TAF1D, ZNF397, LCORL, REEP5, CTSO, FZD8, ULK2, CYB561D2, DSP, FAM219B, CEP78, ANKRD46, MTERF4, CAND2, ALG3, CELF1, PKP4, MAN1B1, ARHGEF10, EPHA7, CYP2E1, ZMYM3, RFC3, POLR2A, CASP1, AKR1C2, USP53, PHLDA1, NDUFB2, PDCD6, MIMS2, ZNF420, RBM24, UGGT2, DCBLD2, SLC41A3, RAB31, RASL11B, PKIA, NTMT1, KLHL7, ATP5MF, TRIB2, CD55, IDH2, FLRT3, ABHD6, ZNF571, DHX29, FANCF, EIF4EBP1, TMEM129, DGKQ, LUC7L, EIF3D, SKIL, APMAP, HADH, TTC39C, EBP, ZNF614, RRP15, CCDC178, NDUFC1, DHCR7, RFC1, BRD7, ENO3, AZI2, ALCAM, MRPL16, MARCKS, HOXB4, MORC4, NFX1, CUL5, CDCA5, WTAP, SCP2, HOXA9, HMGCS1, DNASE1L1, KRTAP4-7, TMEM88, DEPDC1B, THADA, RFC2, DET1, FAM193A, UBE2I, QPRT, LEPR, SOSTDC1, SLC25A21, LIG1, ADAM23, LRRC59, APC, CRABP2, LPCAT1, DNAJA2, ZNF84, ASPM, SNAI2, OPA1, ZNF12, HTR1F, FRMD3, HPGD, ATP5PO, CMAS, ZNF75D, RRM1, CORO1A, ADD1, ATP11C, STIL, KIF1B, KLF4, ACSM3, PTPN2, NIPAL3, COQ2, CENPE, HMGB3, PPT2, LIN28B, HNRNPA2B1, DSC2, IFT74, PWWP3B, FANCD2, KLF2, SEC23B, KDELR2, MBL2, GATM, SVIL, H2BC12, SDHB, PACSIN2, BCL6, CDC42EP3, MMGT1, KIFAP3, BLOC1S4, SYNGR2, MPPE1, IDNK, TMEM266, ERN1, NCAPH, EHD4, CNPY2, RAP2C, MDH2, SMPD1, LGALSL, HEY1, MRPL13, PFDN4, MSH5, CAST, PSME2, UBE3C, TMEM52, PGK1, OGFRL1, MUC15, GASK1B, MKRN1, CD47, GGPS1, ACAA2, TMC4, GRK5, DUSP1, IDI2, LPIN1, NDUFB3, GALNT1, PPHLN1, PTOV1, PTGS2, PSMD3, BBS7, ATP6V1E2, ARRDC4, YBEY, DDB2, C5, MAP3K5, MTRF1, LYAR, CKAP4, TENT5A, SKA2, TPM2, CAMTA1, MSMO1, MAPK10, PI15, SHROOM3, BBS10, GATAD1, IL17RD, AURKA, PCMTD1, ASAP2, CYP51A1, SRD5A1, HAUS3, PLAC1, MSANTD4, RANBP2, NIPBL, TAF5, TRMT10A, MTMR1, TMEM158, CFD, HS2ST1, RPLP0, SLC9A6, CZIB, ATP5PF, PPP3R1, MRPS28, CRBN, DSG2, RAD18, KCNG1, ZNRF2, HCST, TCEAL3, IRF2BP2, ABHD2, ID4, PCDHB16, ZNF112, NT5DC2, AGPAT5, MPRIP, JPT1, SDHA, PJVK, LIMA1, SLC35B3, F8A1, SKAP2, RPS11, HSPA2, CNP, LSM3, CADM2, NR1D2, MPC2, SAMD13, PCDH7, CEP72, HUWE1, RAB27A, F2RL1, USP46, PFKL, GCAT, AIG1, PRC1, GADD45B, UROS, PIGA, KRT10, PERP, ITPRID2, POP1, COL3A1, POFUT3, PIK3R3, FOXK2, DPH6, UTRN, EXO1, SNRPD3, CSPG5, SH3YL1, LAGE3, MRPL19, TRAPPC1, RPS23, FAS, EIF1B, MLLT11, NDNF, PKM, CENPL, FKBP11, ACTA2, TCEA2, KLHL28, AJUBA, PWP2, ZNF275, CXADR, PAPOLA, MCAM, LGALS8, TBL1XR1, CTSL, FDFT1, GSTA1, EFTUD2, LIF, RANBP9, TPM3, ZNF581, AK9, SPG11, SCAF11, GTSE1, PIMREG, INTS6, ACTR1A, TRMT13, SEC24A, HSDL2, MAGI2, SERPINE2, DNAAF2, AKR7A2, ZNF721, CD70, HERC6, HOXA10, EDNRA, NDUFB8, ATM, SLC25A27, TMLHE, SLC39A6, MTIF3, ANAPC16, LMOD1, IDH3B, ARHGEF2, SLC4A8, CAT, ALMS1, E2F2, VAMP4, ANXA2, TUBA1B, EGR2, DUT, ZSCAN10, MDH1B, JADE2, FAM199X, LMBRD1, ESRP1, POLA2, APOLD1, UBE2Q1, KIF14, DBNDD2, LPXN, MMRN2, NEO1, METTL25B, ZNF319, CNNM2, CCNQ, NDUFAF1, MLLT3, ZNF20, FGF13, CLEC16A, RTTN, UST, CDC42, PPP1R15A, ZNF138, MICB, PPP1R7, TMEM128, GBF1, CXCR4, GSR, HHEX, MCM7, SOX4, APEH, PARPBP, BTG2, AK1, NR0B1, NCAPG2, PTCRA, CPEB4, SORL1, NQO1, MACIR, GYG1, MCM10, B4GALT5, TAX1BP3, SUB1, APOBEC3B, VCL, EEF1A1, RNF170, MEF2C, SLC1A4, FRMD4A, ZC3H10, CTBP1, LAMA2, FGF2, CCNB2, SLC38A4, ADGRL4, TM4SF1, ZNF654, PLEKHA3, EPC1, SCHIP1, TACO1, DCN, RGS10, PSMD7, SANBR, EMD, AP1G1, NAA38, FOXC1, PIK3C3, EEF1E1, COL6A2, PARD3, CNN1, NRF1, POLR2L, TOM1L1, TUFM, SLFN11, PHTF2, YES1, NR3C1, PIK3AP1, PAICS, ERG28, SYNGR3, VKORC1L1, PHF6, DNMT3B, RP2, LRATD2, OCEL1, DNM3, CD160, MRPL28, SUCLG1, PLXDC1, MME, TRAPPC2, NCOA3, AQP3, SPATA6, PCDH10, CKMT2, F2RL2, NUDT6, CHML, HLA-DRB1, UQCRC1, ZFAND3, LIN52, AGPS, AMZ2, RNASEH2A, YPEL5, ARHGEF9, PRXL2A, TSPAN8, MAGED2, MYL9, HARS2, RSPRY1, STYK1, NIBAN1, RAB29, AK2, CFH, MAPKAPK2, IFNLR1, CDCA7L, RBM14, GLIS2, SEC24D, ARMC8, TRIB1, DMAC1, ZSCAN18, MAB21L1, LOX, LZIC, SAMD4A, UTP23, CREB3L2, CEP126, DYNC1I2, RALBP1, SENP6, GLIPR1, WDR45, CEBPG, ANKH, LRRC8C, CHURC1, ZNF264, ABCB6, ZSWIM2, AGAP1, GORAB, NIPA1, PRADC1, CALM1, GPR161, NBN, MCM4, MTM1, ZNF567, ERAP1, STC1, EWSR1, GCFC2, ACACA, VIRMA, EMC7, SERPINB1, MCM8, RNF144B, FYTTD1, TMEM97, CCPG1, CNOT9, COL11A1, SOX9, HACD1, PHB1, CDC6, CDNF, MTCP1, LRRIQ3, ZNF605, CBFA2T2, PLAT, MTBP, CAPZA1, NRDC, NICN1, CPT2, IPO11, POFUT4, GUK1, ST3GAL6, CFL2, SRSF4, PMP22, LAP3, IGSF3, BEND7, MT2A, PRR16
